Gene lists read by software from the paper's tables and supplementary files (Rummagene). Names were converted to human gene symbols, whatever the organism studied; row order is not kept.

Genes (6): CYP2B6, CYP2C19, CYP2C8, CYP2C9, CYP2D6, CYP3A4
Column: cells-09-00613.nxml--CYP
Caption: a range of concentrations (from 0.03 to 100 µM). The results are shown in **Table 3**  Cytochrome P450 (CYP) inhibitionCYP1ACYP2B6CYP2C8CYP2C9CYP2C19CYP2D6CYP3ATestosterone

Paper: PMC7140522
